Source: Rummagene, which extracts columns of genes from supplementary tables. Genes are given as human symbols even where the study used another organism, and not in the table's order.

Genes (300): ACLY, ACOX1, ACVR1B, ACVR2A, ALDH4A1, ANKRD28, ANKRD53, ANXA2, AP3D1, APOE, AQP1, ARAF, ARG1, ARHGAP12, ARHGAP17, ASAH1, ASCL1, ASS1, ATP1B1, ATP6AP1, ATP6V0A4, ATP6V1B2, ATXN3, B2M, BAK1, BAX, BBS7, BCL2L1, BID, C5AR1, CACNA1H, CAD, CALM1, CAMK2A, CAMK2D, CAMTA1, CAV1, CCT3, CD27, CD40LG, CDY2A, CEP97, CHMP4C, CIP2A, CLDN5, CLIP3, COLQ, CTDP1, CXCL10, DDIT4, DERL2, DHFR, DNAJC30, EBPL, EIF3D, F2RL3, FAF2, FBXW8, FCAMR, FEZF2, FLRT1, FMR1, FYN, FZD6, FZD9, GABRB3, GAPDH, GAR1, GATA1, GATA3, GATA4, GATA6, GDF2, GEN1, GJC2, GNA15, GNAS, GREB1L, GREM2, GRN, HDAC3, HES1, HGF, HIGD1A, HLA-G, HSP90AA1, HSP90AB1, HSPA5, IFNL3, IFT20, IL10RB, IL12RB1, IL27RA, INPP5F, IRAK1, IREB2, ISCU, ISL1, ITCH, ITGAM, ITGB3, ITPKC, IZUMO1, JUN, KALRN, KAT14, KCNA7, KIF20B, KLHL20, KMT2E, LDHC, LPL, LRP4, LRP5, LRRC8C, LSM1, LTA, LY6H, MAP10, MAP2, MAP2K6, MAP3K4, MAP4K4, MAPK3, MAPK8IP2, MCTP2, MLH1, MMP15, MOV10, MPC1, MSN, MSX1, MTAP, MYBL2, MYC, MYOZ1, MYPOP, NAF1, NAP1L1, NCAPG2, NCF2, NCOR1, NCSTN, NDEL1, NDFIP1, NEMF, NGFR, NOD2, NSMCE4A, OPRL1, OR1D5, OR2B8, OR4F21, OR7A17, OR8B2, OTUD4, OXT, PARVA, PAX5, PCID2, PDGFRA, PDPK1, PDX1, PF4, PIF1, PIGN, PIK3CG, PIK3R1, PIP4K2B, PIR, PKD1L3, PKHD1, PLA2G4D, PLAA, PLCZ1, PLXNB2, PML, POLR2K, POU5F1, PPARD, PRF1, PRKCA, PRKCD, PRKCQ, PRKCZ, PRNP, PSMB2, PSMB4, PSMD12, PSME4, PTAFR, PTF1A, PTGDS, PTK2, PTPA, PTPN1, PTPN22, PTPRA, PXYLP1, RAB11FIP5, RAB23, RAB27B, RAB2B, RAB8A, RAD17, RAPGEF1, RBMY1J, RBPJ, RGS2, RHEB, RHOB, RIF1, RMI1, RNF125, RNF212, RNF43, ROBO2, RPL11, RPS2, RPS6, RRS1, RXRA, RYBP, SART1, SCN5A, SCRIB, SDCBP, SEMA4G, SH3GL1, SIDT2, SKI, SKP2, SLA2, SLC16A8, SLC23A2, SLC26A5, SLC4A4, SLC6A6, SLC8B1, SLIT2, SMAD1, SMAD5, SNX3, SPATA31A5, SPTA1, SRC, SRF, STAC3, STC1, STK24, STRA8, STX3, SULF2, SYK, SYNPO2L, TAF9, TALDO1, TAOK1, TAOK3, TBX2, TEX14, TFAP4, TFR2, THBD, TMEM225, TNF, TNFAIP3, TNFSF8, TP73, TREML4, TRPC4AP, TRPM2, TSKU, TSPO, TUBA1A, TWF1, UBE2S, UCHL5, UCKL1, UCP1, USP21, USP22, USP46, USP50, VAMP2, VANGL2, VCP, VSIG1, VSIR, VWF, WDR62, WNT1, WNT3, WNT5A, WNT7B, WWC1, XBP1, ZC3H13, ZFPM2, ZRANB2
Column: bt-30-1-98-supple2.xlsx-GO_BP-Unnamed_447

Genes (308): ABCA12, ABCC3, ACKR3, ACOX1, ACSL5, ACSM5, ACVRL1, ADAM17, ADNP, AIMP1, AJAP1, AKIRIN2, AKT1S1, ALG11, ALOX12, ANGPT2, ANKRD6, AP3B1, APOA1, APTX, ARPIN, ATG5, ATP1B2, ATP4A, ATP5IF1, ATP6V0C, ATP6V1E2, ATP6V1H, BAIAP2L2, BCL2L2, BPIFB3, BRINP2, BRSK1, BRSK2, CACNA1G, CASP8, CAT, CAV3, CAVIN4, CBX8, CCDC66, CCS, CD2, CD4, CD47, CD58, CHRNA6, CLIP3, CSDC2, DCTPP1, DDRGK1, DEFA1B, DLL4, DMRTC2, DNAAF19, DNAJA3, DOCK10, DOCK5, DYSF, EHD3, EIF3F, ERC2, ESRP2, EXOSC9, FBXL20, FBXO5, FBXW4, FIS1, FKBP8, FMR1, FN1, FOLR1, FOXD3, FOXO4, FPGS, FZD4, G6PC3, GABRG2, GADD45B, GALNT16, GATA3, GATA4, GBA1, GNAI2, GNAT1, GPR157, GPR37, GPRC5B, GREM1, GRIA1, GRIP1, H3C1, HAMP, HAS2, HFE, HIGD1A, HMGA2, HSF1, HSPD1, ID1, IFI6, IFIH1, IFNL1, IGHMBP2, IL10, IL11, INS, IRAK1, IRF1, IRF8, IRS2, ITGA1, ITGA5, ITGA6, ITGB2, ITGB5, JAGN1, JCHAIN, JUNB, KCNA10, KCNH2, KCNJ10, KCNK4, KIF18A, KIF4B, KIT, KLF4, KMT2A, KPNB1, KRT19, LACRT, LATS1, LEP, LILRA5, LIPM, LMOD3, LRP1, LRP6, LTF, LYN, MACO1, MAD2L1BP, MAP3K5, MAP4K4, MAPK7, MAPT, MCF2L, MEN1, METTL14, MFGE8, MFSD8, MICAL3, MIF4GD, MIS12, MOV10L1, MPL, MPO, MSRA, MT-ATP6, MT3, MTCL1, MTOR, MYC, MYO19, NAP1L2, NCF4, NDUFC2, NEURL1, NKX2-8, NKX3-1, NOD2, NR1D1, NR3C2, NR4A3, OPRM1, OR1E1, OR4F29, OR5B3, OR5L2, OR7E24, OXTR, PCLAF, PCNA, PGM2, PGP, PIF1, PIK3CD, PKD1, PLA2G1B, PLA2G2A, PLXNA4, PML, PMPCA, PNPLA3, POLR2L, PPARG, PPBP, PPM1B, PPM1F, PPP3CB, PREX1, PRKCA, PRKCB, PRKCE, PRKCG, PRKDC, PRNP, PRODH, PROM1, PRPF19, PSMB3, PSMB5, PSMD13, PSMF1, PTEN, PTGIS, PTPN2, PTPRD, PYDC1, RAB11A, RAB39A, RAB8B, RAC2, RAD21, RAG2, RASD2, RASSF5, RBFOX2, RCC2, RGCC, RGS4, RHOBTB2, RHOT1, RING1, RIOK2, RND1, RPL24, RPS3, RPS7, RPTOR, RRS1, RYK, SCN10A, SDAD1, SDCBP, SELENOK, SELENON, SELENOS, SEMA4C, SERPINA5, SKIL, SLC25A33, SLC6A7, SMAD1, SMAD2, SMAD6, SNRNP40, SNX9, SPTAN1, SRD5A1, SRI, SRPK1, STAC2, STAP1, STIM1, STX4, STXBP5L, TAX1BP3, TBC1D19, TBL1X, TBX2, TBX5, TCTN1, TERT, TFAP2B, TFDP1, TH, THBS1, THY1, TNF, TP73, TPD52L1, TPO, TPSD1, TRPA1, TSC2, TSGA10IP, TSPY3, TULP1, UBE2R2, UCHL5, UCP2, ULK1, ULK3, UQCC2, USP22, USP50, VANGL1, VWA1, WNT10B, WNT5A, WNT6, WNT8A, XDH, XIAP, YWHAB, ZC3H3, ZP3
Column: bt-30-1-98-supple2.xlsx-GO_BP-Unnamed_448

Genes (295): ABCC1, ABHD6, ACAP2, ACOD1, AGRN, AHNAK, AKIRIN1, ANAPC5, APOA1, APOBEC3C, APP, APPL2, AQP9, ARC, ARG1, ARHGAP8, ARHGEF10, ARHGEF10L, ARHGEF6, ARL6IP1, ATP1B3, ATP4B, ATP5F1C, ATP6V1C1, AVPR1B, BAG5, BCL6, BLOC1S4, BMF, BMP2, BRCA1, BRS3, BTNL2, CAB39, CAD, CALM1, CARTPT, CASR, CATSPERD, CBR1, CCNB1IP1, CD1D, CD38, CDC25A, CDH19, CELA3B, CEMIP, CHD7, CHST5, CHST9, CLIP3, COL25A1, COXFA4L3, CPPED1, CTNNBL1, DBNL, DDX23, DEFB109B, DICER1, DNMBP, DTD1, EBAG9, EIF2AK4, EIF3G, ELOC, FGF21, FHOD3, FLNA, FRAS1, FREM2, FTH1, G6PC1, GAB1, GATA3, GATA6, GNAQ, GNG3, GPR55, GRID2, GTPBP4, H3C4, HAAO, HES5, HIF1A, HIGD1A, HIP1, HLX, HSP90AA1, HYAL1, HYDIN, ID1, ID2, IGF1, IL11RA, IL18, IL38, ILF3, INSIG1, IQGAP1, IRAK2, ISLR2, ITGA3, ITGA7, ITGB3, JAK2, JUND, KCNB1, KCNG2, KCNH7, KCNQ1, KCNT2, KIF13A, KLK3, KRT1, KRT75, LANCL2, LARP1, LDB1, LEF1, LEPR, LRP4, LRP5, LRRC32, LRRTM2, LSM1, LYN, MACROH2A1, MAFG, MAP2K1, MAP4K4, MAPK1, MAPK8IP1, MAPRE3, MATN1, MED1, MEN1, MFHAS1, MMP14, MMP9, MOAP1, MRC1, MSTN, MT-ATP8, MT-CO1, MTAP, MTG1, MTM1, MUS81, MYH10, NAB2, NBL1, NCK2, NCOA5, NDUFS7, NEDD8, NEGR1, NEU1, NKX3-1, NLRC5, NLRP2B, NMD3, NODAL, NRDE2, NSMCE2, NSMF, NUP37, OPA3, OR1E2, OR4F29, OR5K1, OR7C2, OR9K2, OTP, OXSM, P2RX1, P2RX7, PABPN1, PADI6, PANX1, PARP9, PDP2, PELP1, PICALM, PIK3CG, PKHD1, PLA2G2A, PLA2G5, PLCD4, PLGRKT, PLIN5, POU1F1, PPFIA2, PPME1, PPP1R14A, PREX2, PRF1, PRKCB, PRKCD, PRKCE, PRNP, PRPF19, PSMB4, PSMB6, PTAFR, PTK6, PTPN9, PTPRM, PTTG1IP, PUM1, RAD51C, RALB, RAP1GDS1, RARA, RCC2, RFX2, RIPOR1, RNF125, RNF146, RNF207, RPS19, RPS27A, RPS7, RPS8, RSAD2, RTRAF, RYR2, SASH1, SAV1, SCFD1, SCGB2A1, SCT, SDHAF2, SELENOS, SELENOT, SEMA5A, SERPINA5, SFRP1, SGPP1, SH3PXD2B, SHC1, SHH, SIX3, SIX4, SLC17A7, SLC4A5, SLC6A8, SLX1A, SMAD2, SMAD3, SMARCD3, SMC1A, SOCS5, SPTB, SREBF1, SRPK2, STEAP2, SYNE2, TACSTD2, TBX5, TBX6, TCN1, TFDP2, TFF1, TGFB1, THAP1, THBS1, THOC5, TIMP1, TIMP3, TLR9, TNFRSF11A, TNFSF11, TP73, TPD52L1, TRAF2, TREM2, TRH, TRIP13, TRPV1, TSG101, TSPY4, TWF1, UBA6, UCP3, WASL, WBP2, WDR75, WNT11, WNT7A, WNT8B, XAF1, XCL2, XRN1, YBX2, ZC3H12A
Column: bt-30-1-98-supple2.xlsx-GO_BP-Unnamed_449

Genes (301): ABCA12, ABCA5, ABL1, ABR, ADIPOR2, AICDA, ALK, ALKBH5, ALOX12B, ALX4, ANAPC7, ANKRD1, ANKRD2, APLN, APOA2, AQP4, ATOX1, ATP13A5, ATP6V1E1, AVP, AXIN1, BAG2, BAIAP2L1, BCO2, BDKRB1, BDNF, BEST1, BLOC1S6, BMP4, BRCC3, BTG4, BTK, C1QBP, CAPN6, CARD11, CARD9, CATSPERG, CBR4, CCDC22, CCDC88B, CCK, CCL3, CD177, CD2, CD276, CD47, CD59, CD74, CD83, CDT1, CEP126, CEP290, CEP70, CES2, CFAP46, CHMP3, CLEC16A, CLEC4E, CLIC3, CLOCK, COBL, CRTC1, CSRP3, DDIT4, DDR1, DEFB103B, DENND5A, DIABLO, DLL1, DND1, DNM3, DSTYK, DUSP22, DUSP26, DYNC2H1, DYNLT2B, DYRK2, EIF3H, EIF6, ELOVL6, ETAA1, FAAP100, FADS1, FBXO43, FBXO5, FEZF2, FFAR3, FLT3LG, FMN1, FMNL3, FN1, FOLH1, FOLR2, FOXJ2, FPR1, FZD9, FZR1, G6PD, GAS6, GCG, GET3, GHRL, GLI2, GNB1, GOLGA2, GOLPH3, GORAB, GPHRA, H3C3, HAND2, HAP1, HAUS8, HCLS1, HK2, HMGB1, HRH4, HSP90AB1, ICAM1, ID2, ID3, IGF2, IHH, IK, IL12A, IL17RC, IL17RD, IL26, ILK, INSR, IREB2, IRS1, ITGA2, ITGA4, ITGB1, JAK3, KCNA5, KCNC1, KCNJ10, KIF4B, KIFC1, KIFC3, KIRREL1, KLF11, KLHL9, LAMA5, LAMTOR3, LPAR3, LRP5, LRRC7, LRSAM1, LSM3, LTF, LY6D, MAN2A1, MAP2K2, MAP3K13, MAPK3, MATN2, MBD1, MDGA1, MET, MLIP, MMD, MMP14, MMP15, MT-CO2, MT3, MTF1, MTFR1, MTHFD1, MYD88, MYMK, NBN, NCK1, NDRG4, NFKB1, NFKBIZ, NKX6-1, NME1, NOLC1, NOS3, NOX4, NR1D1, NRP1, NSMF, NUBPL, OPA1, OR5H1, OR7A5, OTUB1, P2RX4, PARD6B, PBK, PCM1, PEX1, PI4K2A, PIGW, PIK3R1, PINX1, PIWIL1, PKP1, PLA2G12A, PLA2G5, PLAT, POLR2G, PPP1R11, PPP1R12A, PPP1R15A, PPP1R16B, PPP1R8, PPP3CA, PRKAG2, PRKAR1A, PRKCG, PRKD1, PRMT6, PROC, PROS1, PSEN1, PSMB5, PSPC1, PTAFR, PTGS1, PTK2, PTN, PTPRC, PTPRD, PTPRO, PYGL, QKI, RAD51B, RAN, RARB, RASAL2, RASL10B, RBPJ, RGPD8, RHOA, RILPL1, RNF111, RNF2, ROCK2, RPS9, RUBCN, RYK, SCGB2A2, SEC16B, SEMA6A, SESN2, SFPQ, SGSM3, SH2D1A, SHANK1, SHH, SHOC2, SIRT2, SIRT5, SMAD3, SMURF2, SOX13, SOX4, SPIRE2, SPTBN1, SREBF1, SSB, SSTR5, STON2, SUN2, SYT11, TAC1, TBC1D2, TBX15, TBX3, TFF3, TGFB1, THBS1, TIMM50, TKFC, TLR4, TMEM38A, TRAF2, TRAF6, TRIB3, TRIM36, TRIM37, TRIM67, TRPC5, TRPC6, TSPO, TSPY8, UBE2I, UTP15, UTRN, VPS52, WDR43, WNT10B, WNT2B, WNT7B, XCL2, XRCC2, YBX2
Column: bt-30-1-98-supple2.xlsx-GO_BP-Unnamed_450

Genes (298): ACSS1, ACTG1, ADIPOQ, ADTRP, ALDH1A2, ALOX12B, ANGPTL8, ANK3, ANKRD28, ANPEP, ANXA3, AP1AR, APOA1, APOB, AQP9, AR, ARCN1, ARF1, ARHGAP39, ARHGEF26, ARL2BP, ASH1L, ASPN, AUTS2, AXIN2, B2M, BAMBI, BAX, BCL9, BDKRB2, BDNF, BMAL1, BMP5, BRDT, BUB1B, C5, C6orf120, CA6, CALM2, CAPN7, CASP8, CAT, CAV1, CCN1, CD3E, CD40LG, CDK12, CFAP126, CIRSR, CITED1, CLOCK, CNOT8, CTR9, CUL1, CXCR3, CYP4F2, DAP3, DCLK1, DDHD2, DKK1, DNLZ, DYNLT1, EIF3I, ERBIN, F2RL3, FADS3, FBXO4, FBXO9, FFAR2, FOXO4, FPR2, FSD1, FTL, FUZ, GABRQ, GAL, GATA4, GATAD2B, GATB, GBX1, GCGR, GCHFR, GCLC, GDNF, GDPD1, GLI3, GNRHR, GPLD1, GPR35, GRPEL1, H3C6, HAUS6, HAUS7, HELT, HERC6, HEY1, HMGA1, HMGB2, HTRA2, ICE1, ID3, ID4, IHH, IL12B, IL1B, IL25, IL27, INHA, INO80D, INS, ISLR2, ITGB1, ITGB2, JUN, KATNAL2, KCNC2, KCNG2, KCNJ11, KCTD15, KCTD17, KIT, KITLG, KLF4, KLHL15, KRAS, KRT27, KRT76, LAMA3, LCE3A, LEPROT, LGMN, LGR4, LOC102724197, LRRC4, LY6H, MAGEC2, MAP2K7, MAPK7, MAPKAP1, MARF1, MATN3, MBNL1, MDN1, MECP2, MMP19, MORF4L2, MOV10, MPC1L, MSR1, MT-ND4, MTHFR, MTM1, MTMR4, MUC1, MYC, MYCBP, MYOG, NCK1, NDST1, NEDD4, NELL2, NGEF, NLRP12, NME2, NNAT, NOS1, NOTCH1, NR1D1, NSFL1C, NT5C1B, NTNG2, OPRD1, OR1G1, OR4M1, OSTC, P2RX7, PAIP2, PAK1, PCNA, PDE5A, PDE6D, PDX1, PER2, PEX6, PIDD1, PIK3CA, PIK3CB, PIK3R5, PIN1, PINX1, PIWIL1, PIWIL2, PKP2, PLA2G6, PLAU, PLCB1, PLXNA4, PNPO, POFUT1, POPDC2, PPP1R12B, PPP2CA, PPP3CC, PRCP, PREX1, PRKCB, PRKCE, PRKD1, PRL, PRMT7, PROS1, PSEN1, PSMB6, PSMB7, PSMF1, PTEN, PTGS2, PTPN11, PTPRF, PTPRS, PTX3, PUDP, PUM1, RAB11FIP5, RAB33B, RANBP1, RANBP2, RARG, RASSF2, RASSF7, RELL2, RGN, RHOT2, RIF1, RINT1, ROBO2, ROCK2, RPS10, RRS1, RUNX2, S100A12, SALL1, SEMA6A, SERPINF2, SFRP1, SFTPD, SIAH2, SIDT2, SIRT4, SLC12A8, SLC1A2, SLC41A1, SLC6A9, SLC7A11, SLITRK6, SMAD4, SPAST, SPTBN2, SSTR1, STARD3NL, STEAP2, STX1A, STXBP5L, SYNGAP1, TAC1, TACR2, TAF5L, TBL1XR1, TBX3, TGFB1, TGFB2, THY1, TLN1, TMEM14A, TNF, TOPAZ1, TRAF6, TRIM44, TRPC6, TRPM2, TRPV1, TRPV4, UBE2L3, UFL1, UQCC3, USP10, VIP, VPS29, WDR46, WNT10B, WNT9A, WWC1, XRCC5, XRN1, ZNF451, ZNF93, ZSWIM5, ZSWIM9
Column: bt-30-1-98-supple2.xlsx-GO_BP-Unnamed_451

Genes (293): ACADVL, ACTN3, ADAM17, AGO2, AHI1, AKAP17A, ALOX15B, ANG, ANK1, ANKIB1, ANOS1, APAF1, APOL1, APP, APPL1, APPL2, ARID1B, ASNS, ASPA, ASS1, ATOH1, ATP1A1, ATP6AP1, ATP6V0D1, ATR, BAG4, BAX, BBS10, BCL2, BIN1, BMP1, BMP7, BOP1, BRCA1, C15orf62, C1QA, C5, C5AR1, C5orf63, CA6, CACNG7, CALM3, CASK, CASR, CAT, CATSPER3, CAV1, CCR2, CD27, CD4, CD40, CD44, CD74, CDC42BPG, CDK16, CEACAM1, CFLAR, CHTOP, CLEC16A, CLEC2A, CLOCK, COL28A1, CTR9, DEFB131A, DHX58, DNAH3, DNAJC17, DPH7, DPPA3, EEPD1, EIF2AK2, EIF3J, ELMOD1, ESPL1, ESRP1, FBXO7, FBXW11, FEM1A, FGF20, FNTA, FPR1, FXYD2, FYN, FZD1, FZD5, GAPDHS, GCH1, GCK, GFRA3, GLS, GOT1, GPAM, GPS2, GRIK2, H3C11, HDAC1, HES3, HEY2, HMGB3, HNF1B, HNRNPA1, HNRNPM, HTR2A, ICAM1, ID1, ID4, IL12RB1, IL2, IL33R, IL7R, IMP4, INHBA, INPP5K, IRAK1, IREB2, IRF3, ISL1, ITGB8, ITPKA, JMJD6, JPH3, JUP, KCNC3, KCNK1, KCNQ4, KLK6, KRT12, KRT9, LACRT, LAMTOR2, LCE3B, LEP, LGI1, LPAR3, LYN, MAP2K1, MAPK1, MAPK3, MAPK7, MASP1, MBL2, MBOAT7, MBP, MEIKIN, MGARP, MID1, MIIP, MMUT, MOV10, MPL, MRPL39, MSGN1, MT3, MTR, MUC19, MUC2, MVP, MYADM, MYH10, NASP, NCSTN, NEDD4, NEDD9, NEGR1, NMB, NNT, NOTCH1, NOTCH3, NOX5, NPVF, NR3C2, NUDT11, NUDT12, NUF2, OPRK1, P2RX6, P2RY6, PAK3, PBK, PCID2, PCYOX1, PDE2A, PDS5A, PEA15, PER2, PEX7, PFN4, PIK3CB, PIK3CG, PLA2G10, PLA2G1B, PLA2G2D, PLA2G2F, PLA2G6, PLAUR, PLCE1, PLG, POMC, PORCN, PPIA, PPP3CA, PPT1, PRAM1, PREPL, PREX1, PRG2, PRKCD, PRKCZ, PRLR, PSEN2, PSMB7, PSMB8, PTGR3, PTPN22, PTPRA, PTPRG, PTPRZ1, PYDC1, QSOX1, RAB38, RAP1A, RB1, RBM39, RGMB, RGPD6, RHOJ, RIGI, RND2, RNF112, RORA, RPS11, RPS6KB1, RTP4, S100A7, SAA1, SAG, SAPCD2, SAXO6, SCARB1, SEC11A, SELENOK, SERINC1, SETD2, SH3GLB1, SIRT1, SLAIN2, SLC13A4, SLC1A3, SLC5A6, SLC6A11, SLF1, SLITRK2, SMAD7, SOCS5, SPDYA, SRC, SSTR2, STX4, STX7, TACR2, TAOK2, TCTN3, TESC, TEX14, TGFB1I1, TGFBR1, TGM5, TIMP2, TKT, TLR4, TMEM161A, TMSB4X, TNFAIP3, TNFSF11, TNRC6A, TPTE2, TPX2, TRPM8, TTBK1, TTPA, TXN2, UBE3A, USP17L2, VPS11, WDR59, WNT10A, WNT2B, WNT9B, XPO6, XRCC6, YWHAE, ZFP36L1, ZSWIM6
Column: bt-30-1-98-supple2.xlsx-GO_BP-Unnamed_452

Genes (298): ABCG5, ABHD17B, ACP4, ACTG1, ADNP, ADPRS, AKR7A2, ALX1, ANGPT1, ANKRD27, ANKRD33, APOA2, APOC1, APPL1, AQP9, AREG, ASAP3, ATG12, ATM, ATP1B3, ATP5F1B, AVPR1A, AVPR2, AXL, B4GALT1, BAG4, BAX, BMP2, BMPR1A, BOP1, C12orf43, C5AR1, CACNA1F, CALR, CARMIL1, CARTPT, CATIP, CAV3, CBY1, CCL11, CCL5, CD101, CD44, CD47, CD5, CD59, CD81, CDK5R1, CITED1, CLDN17, CLEC12B, CLEC7A, CNOT8, COMMD9, COX4I2, CPAP, CRB2, CREB3L3, CRIPTO, CTDNEP1, CTDP1, DCTPP1, DDHD1, DEFB114, DET1, DNAJC3, DNAL1, DOCK10, DOCK8, ELP5, EPM2A, ESRP1, EXOSC4, FASLG, FEZF2, FGF21, FPR1, FPR2, FSCN2, FZD4, GAA, GAS6, GBA1, GCK, GIT1, GLUD1, GPC1, GPX1, GRIK3, GSDMD, H3C8, HAP1, HAUS3, HDAC2, HMGA2, HMOX1, HNRNPA2B1, HNRNPU, HSD17B8, HTR2B, HTRA2, HYAL2, IDE, IL12RB2, IL17D, IL17RB, ILK, IMPACT, INCENP, INHBB, IRAK2, IRS1, IRS4, ITGA1, ITGB3BP, ITPKA, ITPR1, JAK2, KCNC4, KCNK3, KCTD2, KIF11, KIF27, KNTC1, KRT20, LAMA5, LCE3C, LDLRAP1, LEPR, LHX2, LOX, LRP8, LRRC4C, LTBP4, LZTS2, MACF1, MAP3K13, MAPK1, MAPK3, MAPK9, MARS2, MAST1, MCIDAS, MDFI, MEF2C, MGRN1, MIEN1, MIF, MMP14, MOAP1, MRPL57, MSN, MT-ATP6, MT3, MTA3, MTOR, MTRR, MUC3A, MVD, MYDGF, MYPN, NBN, NDE1, NDUFAF2, NECTIN2, NEDD8, NEFL, NEK1, NEUROD1, NHLRC1, NLRP10, NME5, NOTCH4, NPC1, NR1H2, NR6A1, NUP160, NUPR1, OPRL1, OR10J1, OR3A3, OR4F3, OR56B1, OTUD7B, PAG1, PAIP2, PALM, PCGF2, PEX10, PHF19, PHOX2B, PIK3CG, PITPNM2, PKD1, PKD2L1, PLA2G2D, PLEK, PMEPA1, PNP, POLR2D, PPM1A, PPM1F, PRDX6, PRKCQ, PRKD2, PRKD3, PRTN3, PSEN1, PSMB9, PSPN, PTGS2, PTN, PTPN6, PTPRE, PTPRO, RAB22A, RAP1B, RAP1GDS1, RBBP6, RBL1, RBPJ, RECQL4, REG1A, RENBP, RGPD2, RHEX, RNF14, RNF31, RPA2, RPS12, RPS6KB1, RRM1, RRS1, RSF1, RUNX1, S100A8, SACK1H, SCFD1, SCGB3A1, SEMA7A, SERBP1, SERPINB3, SESTD1, SHH, SHISA6, SHROOM3, SHTN1, SLA2, SLC15A3, SLC16A8, SLC25A21, SLC25A30, SLC35B2, SLC6A1, SLC6A12, SPANXB1, SPMAP2, SRF, SRSF9, SSTR3, STAT3, STK26, STMN4, STXBP3, SUSD2, TACR1, TACR3, TBC1D1, TCF7, THBS1, THEM5, TLR2, TLR9, TNF, TNFAIP1, TNFSF11, TRIM23, TRIM39, TRIM62, TSC2, TTC21B, TUFM, TXN, TYROBP, UBE2J1, UBE2S, UBQLN4, USP9X, VENTX, VNN2, VPS9D1, WIPF3, WNT16, WNT9A, YWHAH, ZFHX3, ZFP36L1, ZFPM2
Column: bt-30-1-98-supple2.xlsx-GO_BP-Unnamed_453

Genes (293): ABCC8, ABCG8, ABL2, ACTA1, ADAMTS12, ADI1, AGTRAP, AKR1C3, ALOX15, AMIGO1, ANK3, ANKRD33, APPL2, AR, ARF1, ARPC5L, ASS1, ATG9A, ATM, ATP1A2, ATP6V0A4, BBS2, BCAR1, BMP10, BMPR2, BOP1, BPIFA1, BRAF, C3, CACNA1D, CACNA2D2, CACNB3, CAMK2A, CAMK2D, CAMSAP3, CARD11, CASQ2, CBFA2T3, CCDC8, CCL19, CCN3, CD28, CD6, CD68, CDC50A, CDK16, CEACAM1, CFAP157, CHAF1B, CLEC4D, CPNE5, CRIPTO3, CXCR4, CYP4A22, DAAM2, DDX4, DDX60, DERL1, DLGAP5, DNPEP, DOCK10, DTL, DYNAP, EFCAB7, ERRFI1, ESYT2, FBXW7, FGF20, FGF21, FMN1, FNIP1, FPR2, FPR3, FSHB, FZD6, G6PC1, GAB2, GAK, GAPVD1, GATA2, GBF1, GBP1, GCG, GCKR, GLUD2, GNAO1, GNG12, GPD1, GPX4, GRIP1, GSPT2, GSTK1, H1-7, H3C12, HES6, HEYL, HIPK2, HNRNPC, HOXA5, HPCA, HRH4, HTR2C, ICAM1, IFNG, IFT54, IFT57, IHH, IL13, IL17RC, IL4, ING2, INS, IRF1, IRS1, ITGA2, ITPR2, JAK1, JHY, JUN, KAT2A, KCNAB3, KCNMA1, KDM4A, KIF21A, KIF25, KLHL12, LACRT, LAMB1, LGALS14, LGALS8, LIMCH1, LOXL1, LRRC49, MACROH2A2, MAP2K5, MAP3K20, MAP3K9, MCU, MECP2, MEF2C, MEIS1, MEPCE, MGA, MMUT, MSX2, MT-ATP8, MUC13, MUC4, MUL1, MXRA5, MYB, MYO1D, MYOM2, NAGA, NCK2, NCKAP1L, NECTIN1, NEDD4, NEK2, NEUROD1, NEUROD2, NGEF, NHERF1, NHLRC3, NME8, NMT1, NOC2L, NPPA, NRARP, NRROS, NUMB, OGT, OPRM1, OR10J1, OR13A1, OR13G1, OR2A4, OR4E2, OR6A2, OR8G3, OTOP3, PARD3, PCDHB14, PDE4D, PEX12, PF4, PID1, PIK3R1, PINK1, PIP5K1A, PKD2, PKN1, PLEKHA1, PLEKHA4, PLG, POLR2G, PPARD, PPP1R14A, PPP1R9A, PRKCD, PRKCZ, PRKN, PRPF19, PSMB10, PSMB8, PSMF1, PTMA, PTPN22, PTPRS, PYCARD, RAB29, RAP2C, RBL2, RBM10, RFNG, RGCC, RHAG, RIN1, RIOK3, RIPK1, RMI1, RNF148, RNF185, RNF31, RNF7, RPL24, RPS13, RUSC1, RXRA, RYBP, S100A9, SDC4, SEC14L2, SEMA3G, SEMA7A, SERPINF2, SERPING1, SHC1, SHTN1, SIRT3, SIRT4, SIX3, SLC11A2, SLC25A14, SLC6A13, SLC6A3, SLURP2, SNCAIP, SOCS5, SPANXA2, SPATA31A6, SPRY4, SRD5A3, SSTR4, SUPT5H, SWI5, SYNE2, SYT8, TAC4, TACR3, TAOK2, TEX15, TICAM2, TIGD5, TIMP3, TIPIN, TMBIM1, TMPRSS4, TNFAIP3, TNFAIP6, TOMM7, TPI1, TRAPPC12, TRIAP1, TRIM68, TSG101, TSPYL4, TXN, UBA52, UBASH3A, UBE2V2, UBR2, UQCC2, VDR, VNN1, WNT9B, WTAP, WWC1, ZBTB16, ZEB1, ZFP36L2, ZMYM4, ZNHIT3
Column: bt-30-1-98-supple2.xlsx-GO_BP-Unnamed_454

Genes (292): ABCB11, ABL1, ACBD5, ACD, ACTC1, ADAM9, ADAMTS1, ADGRB1, AGO1, AIMP1, ALDH5A1, AMT, ANKRD2, ANOS1, APCS, APOC2, APPL2, ASAP1, ASAP3, ATP2A2, ATP5F1D, ATP6V0C, ATXN1L, AURKA, AXIN2, BAIAP2L1, BBS4, BHMT2, BMP3, CACNA2D2, CAMSAP2, CAPN3, CASP14, CBL, CCL21, CCND1, CD40, CD74, CD80, CDKL5, CHMP6, CLDN1, CNOT6, CORO1C, CPLX3, CPNE5, CTDSP1, CUL1, CUL7, CXCL17, DCAF1, DLG5, DMAP1, DNAI1, DRG1, DUSP21, ELOVL5, EPB41L5, EZR, FBXO7, FBXW11, FKBPL, FNBP1L, FOXQ1, FPGS, FZD7, G6PD, GALNT3, GAS6, GATA3, GBP2, GCK, GCNT1, GLIS2, GNAT1, GPAM, GPLD1, GRB2, GRINA, GSKIP, H3C10, HAVCR2, HECW2, HNRNPD, HOOK1, HPF1, HSP90B1, HYCC2, IAPP, IFI16, IFNE, IGFBP5, IKBKB, IL13RA1, IL36G, IL4R, INPP5D, IPO5, IRF2, IRF4, ISL1, ITGA2, ITGA5, ITGAV, IVL, JAGN1, JKAMP, JUP, KATNAL1, KCND1, KCNK4, KCNMB1, KIF16B, KIF18A, KIF26A, KLHDC10, KPNA1, LAMB3, LGR6, LIF, LIN7B, LINGO1, LOXL2, LRRC14, LRRC32, LYPD8, MACROH2A2, MAP3K10, MAPK7, MARF1, MCFD2, MEF2C, MEOX1, METRN, MFF, MMP13, MMP15, MRPS21, MSH2, MSN, MTAP, MTOR, MUC5AC, MUSK, MYCL, MYO5A, NAGLU, NAV2, NDUFS6, NECTIN2, NELL1, NEUROD2, NF1, NFE2L1, NIPSNAP2, NLRX1, NOS1, NPPB, NR0B2, NR6A1, NTF3, NTMT1, NUP210, NUP62, OR4E1, OR5H6, ORMDL1, P2RX1, PAG1, PANK3, PBRM1, PCDHB13, PEX13, PFKFB1, PHACTR4, PHF23, PHIP, PIK3R2, PIK3R3, PIP5K1B, PKHD1, PLCG2, PLEK, PLXNA3, PLXNB3, PMEPA1, PPARA, PPIA, PPP2R5B, PPP3CA, PRKACA, PRKCD, PRKCQ, PRKX, PRNP, PROK2, PROX1, PSMA1, PSMB9, PSMC1, PTEN, PTPRB, PXN, RAB1B, RAB7B, RAE1, RAPGEF1, RASAL3, RBMX, RCC1L, RCSD1, RGMA, RGN, RGS6, RGS9BP, RHCG, RIGI, RIMS2, ROCK2, RPL26, RPRD2, RPS14, RRP36, RSL1D1, RUNX3, RYBP, RYR1, S100A12, SALL1, SAR1B, SASH1, SEMA4G, SGCA, SGPL1, SGSM3, SHANK3, SHLD2, SHTN1, SIRT1, SKI, SLC6A18, SLC6A4, SLC7A1, SLC7A7, SLIT2, SLMAP, SLX4, SMC1A, SMG6, SOCS5, SOX8, SPATA31D4, SPMAP2, SSTR5, SUPT6H, SUZ12, SYK, TARDBP, TBC1D10C, TBC1D22B, TBK1, TBX2, TCF21, TCTN2, TGS1, THNSL2, TLR3, TMSB15B, TNFRSF1B, TNFSF14, TNNC1, TPR, TREM2, TRIL, TRMT10A, TRPC1, TRPV4, TSPAN8, TWIST1, TXNDC8, TXNRD1, UBB, VANGL1, VAX2, VEGFA, VWC2, WDR70, WNT3A, WT1, ZC3H12A, ZFAND5, ZMYM3
Column: bt-30-1-98-supple2.xlsx-GO_BP-Unnamed_455

Genes (293): AARS2, AATF, ABCA12, ADAM17, ADGRB3, ADTRP, AIFM2, ALKAL2, ANAPC11, APPL2, AQR, ARAF, AREG, ARHGEF10, ATAD1, ATP1A3, ATP5F1C, ATXN10, BAG4, BATF3, BCL2, BCL9L, BDKRB1, BIK, BMP2, BMP4, BTRC, C3, CBFB, CCDC88A, CCN1, CD14, CD19, CD74, CD86, CEACAM16, CLCF1, CORO1C, CRIPTO, CTSA, CUBN, CUL4B, CXCL1, DAPK2, DAZAP1, DDAH2, DEPDC1, DGAT1, DMAC2, DOC2B, DRAXIN, DUSP22, E2F8, EEF1E1, ENHO, EP400, EXOC4, FGF21, FMOD, FOXB1, FSD1, FSHR, FXN, FXYD5, FYCO1, FZD8, FZD9, GAK, GALP, GAS1, GBP3, GC, GCFC2, GLUL, GNAT2, GNL3L, GPAM, GPER1, GRN, H3-4, H3C2, HERPUD1, HEY2, HGF, HGS, HNRNPU, HPX, HRAS, HRNR, HTRA2, ICAM1, ICAM2, IFI16, IFIT2, IKBKG, IL13RA2, IL1A, IL36RN, IL6, INSM1, IRF3, IRX3, ISL1, ITFG2, ITGA1, ITGA4, ITPR1, JUN, KALRN, KAT2A, KCNAB1, KCNB1, KCNB2, KCND2, KCNG2, KCNK9, KCNQ1, KIF27, KPNB1, KRT6C, LDB2, LEP, LHX2, LMNA, LPO, LRRC7, LY96, LZTR1, MAP1LC3B, MAP3K11, MAPK1, MAPK13, MAPK8, MBIP, MCOLN2, MEIS1, MEOX2, METTL3, MGRN1, MKKS, MKS1, MMP14, MMP19, MORN2, MSL1, MSR1, MT-ND3, MT1G, MUC6, MX1, MYF5, NARS1, NCKAP5L, NDN, NECAB2, NEK2, NEU1, NEUROG1, NF2, NFE2L1, NFE2L2, NFKBID, NHERF4, NIPAL4, NLGN4X, NME8, NOC2L, NPLOC4, NPPA, NPR1, NR5A1, NRAS, NTSR1, NUDT15, NUP85, OR2B3, OR4D1, OR52E1, OR8B8, ORMDL3, P2RX3, PALS1, PARP9, PARPBP, PCDHB11, PCNT, PDE3A, PEX14, PFKFB2, PFN3, PHLDA2, PHPT1, PIP4K2B, PKD1, PLA2G1B, PPCDC, PPCS, PPHLN1, PPM1F, PPP2R5B, PRDM11, PRDM15, PRKAA1, PRKCE, PRKCZ, PRL, PRM3, PROS1, PSAP, PSMA2, PSMB10, PSMC2, PTGDR, PTPRC, RAB11FIP3, RAB3A, RAB6C, RAC3, RAPGEF1, RBP4, RHOA, RHOQ, RIGI, RIPK2, RIPOR2, ROCK2, RPS15, RPS6KA2, RRAGD, RYR2, SAA1, SART3, SDC4, SERPINB9, SERPINF2, SETD2, SFRP1, SGK1, SHANK3, SKP2, SLC37A4, SLC39A13, SLC5A6, SLC7A2, SLC7A6, SLC8A2, SMO, SOSTDC1, SPATA31D3, SPTBN4, SSH2, STAP1, STK11, STK38L, SYT4, SYT7, SZT2, TARDBP, TBXA2R, TEK, TFAP2A, THOC1, TLR4, TM4SF4, TMEM100, TMEM176A, TNFRSF14, TNNT2, TOX3, TRIB3, TRIM62, TRPC6, TRPC7, TRPM4, TRPV1, TSG101, TYMS, UBC, UBE2B, UBR2, VAMP8, VEGFC, VILL, VKORC1, VPS13A, VPS4B, WASHC5, XRN1, ZC3H7B, ZFP36L1, ZFPM2, ZIC1, ZMYM6
Column: bt-30-1-98-supple2.xlsx-GO_BP-Unnamed_456

Genes (295): ABCE1, ABL1, ACTC1, ACTR3C, AGBL3, AGFG1, AGO1, ANK2, APC, ARF4, ARHGAP35, ARID1A, ASIP, ATAD5, ATF4, ATG3, ATIC, ATP2B4, ATP6V0B, ATRX, AZIN1, B2M, BACE2, BCL2, BDKRB2, BDNF, BEND3, BICD2, BMP5, BOD1, BOLA2, BRAP, BRD4, C19orf12, C3AR1, CACNA1C, CALHM5, CAND1, CAPG, CAPRIN1, CARNS1, CATSPER4, CAV1, CCAR2, CD151, CD177, CD2AP, CDC6, CECR2, CENPS, CEP76, CHD7, CHMP4A, CHTF18, CLASP1, CLEC4E, CPEB4, CPNE6, CSPP1, CSTF2T, CYP4F2, CYP4F3, DEGS1, DEPDC5, DHX29, DNAAF5, DOCK7, DRAXIN, EDEM1, EIF3E, FADD, FANCL, FAT4, FBXW7, FERMT3, FKBP8, FLG2, FMN2, FN1, FOS, FRMD7, FTSJ1, FYN, FZD9, GAL, GAS1, GAS6, GATA1, GCH1, GDF2, GLI1, GM2A, GNGT1, GNL3, GPR15LG, GRID2, GRIK2, GRIP1, GSN, H4C15, H4C9, HCN1, HDAC9, HMGN3, HOOK1, HRAS, HSD17B8, ICAM3, IFI27, IFIT1, IFNE, IKBKG, IL10, IL15, IL1B, IL20RB, IL36G, IRF4, IRGM, ITGA4, ITGB3, ITPA, ITPR2, JAGN1, JUNB, KCND3, KCNG4, KLF4, KYNU, LEPR, LGMN, LIMD1, LOX, LY6G6D, MACROH2A1, MAP2K3, MAP3K3, MAPK3, MAST3, MBTPS1, MFAP2, MIB1, MINPP1, MMP8, MPO, MRPL24, MSTN, MSX2, MTDH, MUC7, MUL1, MX2, MYB, MYF6, NCAPD3, NEK3, NEU2, NF1, NFE2L2, NFKBIA, NGF, NLGN2, NLRP2, NOX1, NPPB, NRCAM, NRG1, NSF, OLAH, OR13A1, OR14A2, OR2J1, OR2W1, OR5H2, OR8G1, P2RX4, P3H2, PADI4, PBLD, PCDHB10, PCSK9, PDGFB, PHYH, PIK3C2G, PIK3CA, PIP4K2C, PKD2, PKN1, PLA2G6, PLET1, PML, PPEF2, PPFIA1, PPID, PRKAA2, PRKACB, PRKAR1A, PRORP, PROX1, PSMA3, PSMC1, PSMC3, PSMF1, PTGER2, PTPN13, PTPN2, PTPRJ, QKI, RAC1, RAD23B, RAP1A, RDX, RELN, RGMA, RGPD4, RGS22, RHAG, RIOK1, RIPOR2, RPEL1, RPN1, RPS15A, RRM2, RTRAF, SAA2, SART3, SCIN, SCRIB, SDC1, SEMA3E, SEMA4G, SESTD1, SFRP2, SH3BP1, SH3GL1, SHANK1, SHARPIN, SIN3A, SKP1, SLC13A2, SLC17A5, SLC25A37, SLC26A5, SLC39A5, SLC4A7, SLC7A2, SLC7A4, SLC8A3, SMPD3, SNAI1, SNPH, SOCS1, SOCS6, SOX6, SPAG11A, SPATA31D1, SPIRE2, SPTBN4, STAR, STXBP1, SUMF1, TACR2, TAF1, TARDBP, TBC1D12, TEK, TFCP2, TFDP2, TGFB1, TMEM38A, TNF, TNFAIP3, TNFRSF11A, TNPO1, TOMM22, TRAF2, TRIM5, TTC3, TWIST1, TYRO3, UBE2D1, UBE2N, UCHL1, USP47, UXT, VAMP4, VAX2, VCAM1, VLDLR, VPS13C, VPS28, WNT10B, YTHDF2, ZMYM5, ZNF830
Column: bt-30-1-98-supple2.xlsx-GO_BP-Unnamed_457

Genes (295): ABCD3, ACLY, ACP5, ACTA1, AGFG2, AKR7A2, ALOX12B, ANK3, AP1AR, APOC2, APP, ARC, ARF1, ARF6, ARFGAP1, ARHGAP8, ARRB2, ASNS, ATAT1, ATP12A, ATP1B4, ATP4A, BABAM1, BACE1, BCL2L1, BLOC1S6, BORA, BRSK2, BSG, C1GALT1, CABIN1, CAPN2, CASR, CAV1, CAV2, CCDC47, CCNK, CD22, CD83, CDC20, CDHR1, CDK5RAP1, CEP41, CH25H, CHD8, CLCF1, CLDN18, CLSPN, CNIH2, CNNM4, CORO1B, CUL4A, CYP4V2, DAPL1, DBNL, DDAH1, DDR1, DGKI, DIABLO, DRC9, DTNBP1, EHD2, EIF2AK3, EIF4A3, EZR, FBXL5, FFAR4, FGFRL1, FN1, FOSL1, FOXP1, FZD1, GALR2, GATA1, GET4, GLI2, GNA12, GOLGA4, GPER1, GPR21, GREM1, GSTP1, H3-5, H4C15, HAUS4, HDAC9, HERPUD1, HNF1A, HRAS, HRG, ICAM4, IFNG, IFNK, IL12A, IL15RA, IL2, IL20RB, INO80, IREB2, IRF5, ITFG2, ITGA7, ITGB1BP1, ITPR3, IZUMO1R, JAK2, JUND, KANK2, KCNAB2, KCNB2, KCNE1, KDR, KIF13B, KLK3, KLK7, LAG3, LATS2, LAX1, LFNG, LOXL1, LYAR, MACROH2A1, MAFB, MAOA, MAPK12, MAPK8, MARK4, MCPH1, MEOX2, MFNG, MMD, MOS, MTAP, MTRF1L, MUL1, MVD, MYC, MYH9, MYL10, MYOCD, MYOD1, NCF1, NDNF, NDUFS3, NEUROG1, NF2, NFE2L1, NFRKB, NHERF4, NHLRC3, NIPBL, NLGN2, NOS2, NOX5, NPAS4, NPHP4, NPM1, NPR1, NTRK2, NUPR1, OR2J3, OR2V1, OR4K5, OR5H6, P2RX5, PARVA, PCARE, PCDHB9, PDE2A, PDE3A, PDPK1, PHACTR2, PIK3CB, PIK3R1, PKHD1, PLA2G10, PLA2G6, PLCB2, PLCE1, PPM1F, PPP2R5C, PRAMEF5, PRDM1, PRKACG, PRKCQ, PROC, PROK2, PSD3, PSEN1, PSMA4, PSMC4, PSMG2, PTGER4, PTPN11, PTPN22, PTPN6, PTPRN2, PYCARD, RAB33B, RABGAP1, RAC2, RAD51C, RADX, RAP2A, RAPGEF2, RBM4B, RBPJ, REG1A, RFK, RGCC, RHOB, RICTOR, RIMS3, RIPK1, RPN2, RPS15, RPS16, RUNX1, RYBP, RYR1, SAA4, SAMSN1, SCX, SETD1A, SFMBT1, SHISA7, SLC10A1, SLC11A1, SLC16A1, SLC16A6, SLC1A1, SLC24A2, SLC35A2, SLIRP, SMAD1, SMDT1, SMG6, SMPD3, SNAI2, SNCA, SNX4, SNX6, SORT1, SOST, SOX13, SOX4, SOX6, SSH2, STEAP4, SYBU, SYT13, SYTL2, TAF2, TCF7L1, TEK, TENT5C, TERT, TESPA1, TGFB1, TGFB1I1, TIA1, TIGAR, TMEM237, TNFAIP3, TNFRSF18, TNFRSF19, TNIK, TNIP3, TNRC6C, TPM1, TRIM68, TRIM72, TRPC1, TRPM2, TRRAP, TTLL1, UBB, UBE2D2, UBE2V1, USP17L24, USP22, UTP14C, VCX, WDR11, WNT3, WRNIP1, WT1, XPA, XRCC6, ZCCHC3, ZDHHC21, ZDHHC6, ZFHX3, ZFP36L2, ZMYND8
Column: bt-30-1-98-supple2.xlsx-GO_BP-Unnamed_458

Genes (298): ACER3, ACO1, ACP5, ACTR10, ADAMTS9, AGO2, AGRN, AKIP1, ALK, ALKBH5, AMELX, AOC1, APOC3, ARG1, ARHGAP24, ARHGEF12, ARID4B, ATP13A4, ATP4B, ATP6V1D, ATXN10, AXIN2, AZU1, BABAM2, BANK1, BAP1, BDKRB1, BEST4, BMP6, BRD7, C1QBP, C2CD2L, CA3, CACNA2D4, CAMK1, CAMK1D, CARTPT, CAV3, CBLC, CCL2, CD22, CDHR5, CDK16, CDK5RAP2, CHMP4C, CITED1, CLCF1, CLEC4G, CLEC6A, CNOT11, CNOT6L, CTNNBIP1, DCAKD, DEPDC1B, DGAT2, DHX38, DMRTC2, DNAJC13, DOK7, DPM1, DUSP22, EIF2AK4, EIF4A3, EIF4E2, EPCAM, FBXW7, FERMT1, FGF18, FGF23, FYN, FZD4, GAB1, GAS6, GATA3, GDF3, GDF9, GFI1, GLI3, GNS, GPC1, GPER1, GPR55, GRB2, HAMP, HDAC10, HIF1A, HIPK2, HNF1B, HOOK3, HRG, IFNA1, IFT56, IGL, IL12B, IL16, IL17RB, IL36G, IL4, IRF6, ITGAV, JAK2, JAK3, JARID2, JUN, JUP, KCNE1, KCTD17, KEL, KIT, KMT2B, LAIR1, LEP, LHX1, LIN28A, LIN28B, LOXL2, LPIN2, LRRK1, LRRTM1, MAFB, MAGEA2B, MAOB, MAP9, MAPK11, MBL2, MET, METTL14, MGAT1, MIER1, MREG, MSH6, MT-CYB, MVK, MYH10, MYH9, MYOC, MYOCD, MYOG, NANOGP8, NCAPD2, NDUFAB1, NDUFS4, NFATC4, NFE2L1, NFX1, NKAIN1, NNT, NOD2, NPC1, NPY2R, NR2F2, NTF3, OBSL1, OCRL, OLR1, OR10A3, OR10H3, OR14J1, OR2H2, OR2T1, OR52E1, OR6B2, OTUD4, P2RX7, P3H1, PACS2, PAX8, PCDHB6, PCYT2, PI4KA, PIK3CG, PIK3R2, PLA2G1B, PLAA, PLCB3, PNPLA1, POLR3B, PPP1R14B, PPP1R15A, PRAME, PRAMEF9, PRKCZ, PRMT1, PSCA, PSEN1, PSMA5, PSMC2, PSMC5, PTGFR, PTPN1, PTPN11, PTPN22, PTPN9, PTX3, PUS7, PXN, RAB13, RAP1GAP, RARA, RFPL1, RGN, RGS2, RHOA, RHOQ, RILPL1, RNF144A, RPS17, RRM1, RYR2, S100A13, S100B, SCARF1, SCN1B, SEMA4C, SEMA5A, SF3B1, SGTA, SH3BP1, SHISA9, SKAP1, SLA2, SLC10A2, SLC15A3, SLC16A5, SLC18A2, SLC24A1, SLC25A12, SLC25A5, SLC30A10, SLC39A6, SLC41A1, SLPI, SMAD2, SMARCB1, SMC1A, SMG1, SMUG1, SNX3, SOD1, SOX17, SOX6, SOX7, SOX9, SPIRE1, SPOCK2, STC1, STC2, STIM2, STIMATE, STX17, STXBP6, STYXL1, SYT12, TAF10, TAFA3, TAOK2, TGFB1, TGFB2, THOC1, TIAM2, TLR9, TMEM79, TNFRSF11A, TNFRSF1A, TNFSF9, TRPC3, TSLP, TSR2, TTBK1, TTC17, TTC28, TTR, TUT4, UBE2B, UBE2D3, UBE2D4, UBE2J1, UBR7, UCN, UGP2, USP17L5, USP6NL, VAMP7, VANGL2, VEGFA, VPS33B, WARS1, WDPCP, WDR70, WHRN, WNK1, WNT5A, YTHDF2, YWHAH, ZACN, ZEB2, ZFAND1, ZNF692
Column: bt-30-1-98-supple2.xlsx-GO_BP-Unnamed_459

Paper: PMC8724844 (part 101 of 138)
